Source: Rummagene, which extracts columns of genes from supplementary tables. Genes are given as human symbols even where the study used another organism, and not in the table's order.

Genes (5): ACE ICAM1 PECAM1 SELE SELP
Column: v1.xml-Table_2-Endothelialtarget

Paper: PMC3134152
